Paper: PMC6211651 (part 3 of 3)
Gene lists read by software from the paper's tables and supplementary files (Rummagene). Names were converted to human gene symbols, whatever the organism studied; row order is not kept.

Column: supp_gr.231696.117_Supplemental_Data_1.xlsx-Data_1_3-Ensembl_ID
Caption: Supplemental Material
Genes (796): AADAC, ABCA12, ABCB11, ABCC12, ACAT1, ACSBG2, ACVR2B, ADAMTS18, ADAMTS19, ADAMTS20, ADAMTS3, ADGRG7, ADH1C, ADH7, AFM, AFP, AGBL2, AGPAT4, AGR2, AGXT2, AHCYL1, AHSG, AICDA, AIRE, AK1, AK9, AKR7A3, ALAD, ALDH1B1, ALDH2, ALDH6A1, ALDOB, ALOX15, AMZ1, ANKLE1, ANKRD1, ANKRD30A, ANKRD30B, ANKRD30BL, APC2, APLP1, APOA1, APOA5, APOB, APOBEC2, APOC3, AQP8, ARHGEF19, ARID3A, ARID3B, ARMC3, ARPP21, ARX, ASCL1, ASCL5, ASIC4, ASPRV1, ASTN1, ASXL3, ATCAY, ATP10B, ATP1A2, ATP1B1, B3GALT5, B3GAT2, B3GNT6, BAG1, BAG3, BBOX1, BCL3, BHLHE22, BRCC3, BRDT, BRME1, BSPRY, BTNL2, C10orf67, C11orf87, C12orf42, C18orf54, C19orf12, C1QL1, C1orf105, C1orf74, C2CD4A, C4orf54, C8B, C8orf33, CA12, CACNA1E, CACNA1S, CACNG3, CACNG7, CADM2, CAMK1G, CAMKV, CAPN8, CAPRIN2, CASR, CAVIN4, CBR1, CBX2, CCDC158, CCDC17, CCDC181, CCDC188, CCDC3, CCDC73, CCDC81, CCDC85C, CCKAR, CCKBR, CCL7, CCNE1, CCNP, CDC20B, CDH10, CDH18, CDH2, CDH9, CDHR4, CDKAL1, CEACAM1, CEACAM5, CEACAM6, CELA3A, CELF3, CENPE, CEP295NL, CEP89, CEP97, CFAP107, CFAP47, CFHR1, CFHR2, CFHR5, CHP1, CHRNA1, CIDEA, CITED1, CLDN10, CLDN19, CLDN6, CLEC18B, CLEC18C, CLEC2L, CLEC3A, CLSPN, CLVS2, CNBD2, CNIH2, CNR1, CNTF, CNTN2, CNTN5, CNTNAP4, CNTNAP5, COL11A2, COL28A1, COL2A1, COL9A1, COL9A2, COQ10B, COX18, CPB2, CPNE9, CRABP2, CRB1, CROCC2, CSMD3, CSPG5, CSRNP1, CSRP2, CTSK, CTSV, CUX2, CX3CL1, CXCL11, CXXC4, CYC1, CYP2E1, CYP2W1, CYP4F3, CYP7A1, DAW1, DCAF12L2, DCAF4L2, DCC, DCD, DCN, DCPS, DCX, DEPDC1, DGKB, DIO2, DISP3, DKK1, DLX1, DLX2, DMBT1, DMC1, DNAH8, DNMT3A, DPF1, DPYSL5, DRC7, DRD2, DSG1, DTNA, E2F7, EBF3, ECHS1, EFCAB13, EFCAB7, EFCAB8, EFHB, EGFR, EID2B, ELAVL2, ELAVL3, ELAVL4, ELF3, ELOVL3, EME1, EMILIN3, ENDOU, ENTPD2, EPCAM, EPHA7, ERBB2, ERC2, ERVH48-1, EZH2, EZHIP, F2, F9, FAAP24, FABP7, FAH, FAM133A, FAM168A, FAM171A2, FAM184A, FAM217A, FAM3D, FAM81B, FAM9C, FAT2, FAT3, FBLN7, FBXO43, FDX1, FGA, FGB, FGF19, FGG, FLACC1, FMO3, FOXN1, FPGS, FRMPD2, FRMPD4, FSCN1, FSIP2, FSTL5, FXN, G6PC1, GABRB1, GABRG2, GABRP, GABRR1, GALNT9, GALR2, GAP43, GDF11, GDPD4, GFAP, GFUS, GHITM, GLB1L3, GLIPR1L1, GLS2, GNRHR, GOLGA6L7, GOT1, GPAT3, GPATCH1, GPC2, GPER1, GPR61, GPR62, GPR83, GPRC6A, GPT, GRB7, GRIA2, GRID2, GRK1, GRM1, GRM3, GRM4, GSDME, GSG1L, GSG1L2, GSR, GSX1, H1-4, HACE1, HAPLN2, HAS3, HAUS5, HBA2, HBB, HBE1, HFM1, HIC2, HJV, HMGA2, HPS4, HRC, HSD17B3, HSDL1, HSPA9, HTR2C, HTR4, ICE1, IGDCC3, IGF2BP1, IGF2BP3, IGLL1, IL11RA, IL13RA2, IL17B, IL1A, IL1RAPL1, IL23R, IL36G, IMPG2, INSIG1, INTU, IP6K3, IQCC, ISM2, ITIH2, IVD, IVL, IYD, KCNA6, KCNB2, KCNC1, KCNJ9, KCNT2, KCTD16, KDM5D, KHDC1, KHDC1L, KIAA2012, KIF17, KIF1A, KLF9, KLK2, KNTC1, KPNA5, KPTN, KRT13, KRT20, KRT31, KRT6C, KRT75, KRT83, KRT84, KRTDAP, LAMA3, LARGE2, LCN2, LCN8, LECT2, LGALS7, LGI1, LGI3, LHX3, LHX9, LIN28B, LINC02798, LMAN1L, LOXHD1, LRFN5, LRIG1, LRRC37B, LRRC69, LRRC7, LRRC71, LRRTM2, LRRTM4, LUM, LVRN, LYPD1, MAFA, MAGEA10, MAGEA11, MAGEA4, MAGEA8, MAGEB17, MAGEB2, MAGEC1, MAGEE2, MAP3K7, MCCC2, MCF2, MCF2L2, MDGA2, MEOX2, MEX3A, MFSD2B, MGAT4C, MIEN1, MIMS2, MLC1, MLLT11, MMP7, MMS22L, MOBP, MOG, MPL, MPZ, MROH9, MSX1, MT3, MUC17, MUC19, MUC2, MUC21, MUSK, MYH1, MYH6, MYH8, MYLK3, MYO1H, MYO7B, MYO9B, MYOZ3, MYPN, MYT1L, NAA11, NAALAD2, NAALADL1, NARF, NASP, NAT16, NDN, NDUFV2, NEFM, NELL2, NEUROD1, NEUROG2, NFKBIE, NIPAL2, NKX6-2, NKX6-3, NLRP1, NLRP11, NLRP4, NOL4, NOTUM, NPAS4, NPFFR2, NPIPB11, NPSR1, NPY, NQO1, NRXN1, NUP210L, NXPE1, ODAD3, ODAD4, OLFM3, OLFM4, OMD, OPALIN, OPCML, OR7D2, ORM2, OSBP2, OTOG, OTOGL, OTP, P2RX2, P2RX3, PABPC5, PAGE2, PAGE5, PASD1, PCBD1, PCDH1, PCDH15, PCDHA1, PCDHB3, PCDHB6, PCP2, PDE6A, PDHA1, PDZD7, PEX5L, PGA3, PGAP3, PGBD1, PGC, PGF, PGLYRP4, PHF24, PHYHIPL, PIGR, PIWIL1, PIWIL2, PLA2G4E, PLAC1, PLAG1, PLAT, PLCG1, PLD3, PLEKHG4B, PLPPR1, PMFBP1, PNMA5, PNPLA4, POP4, POU3F1, POU3F2, POU5F2, PPA1, PPP4R3C, PRR19, PRSS38, PSD2, PSG6, PSMC3IP, PSORS1C2, PTGER1, PTPRH, PURG, PYY, RAB17, RAC3, RAG2, RAPSN, RARRES1, RECQL, REEP5, REG3A, REG3G, RFX4, RGR, RGS17, RGS3, RGS7, RGSL1, RIDA, RIPPLY1, RIT2, RNASEH2A, RND1, RNF17, RNF170, RORB, RP1L1, RPGRIP1, RPL3L, RTBDN, RTL1, RTTN, RYR2, S100A2, S100PBP, SACK1C, SAGE1, SBK1, SCML2, SCN2A, SCP2, SCRT2, SDHD, SDR9C7, SDS, SEC61G, SELENOV, SEMA5B, SEMA6C, SEPTIN14, SERPINA12, SERPINA5, SERPINB12, SERPINB13, SERPINC1, SFTPC, SHANK2, SHISA7, SHISA8, SHROOM1, SI, SIM1, SKOR1, SKP2, SLC13A1, SLC17A2, SLC1A1, SLC1A6, SLC22A12, SLC22A6, SLC22A8, SLC25A25, SLC27A6, SLC29A4, SLC30A10, SLC30A3, SLC31A1, SLC32A1, SLC35C1, SLC35F4, SLC36A2, SLC38A8, SLC39A12, SLC60A1, SLC67A1, SLC6A15, SLC6A20, SLC7A10, SLC9C1, SLCO4C1, SLIT1, SLITRK1, SMC1B, SMLR1, SNTG1, SNX12, SOAT2, SOD1, SOHLH2, SORCS1, SORCS3, SOX10, SOX11, SOX15, SOX21, SOX3, SOX30, SPAG6, SPDYE1, SPEF2, SPHKAP, SPINK2, SPINK8, SPMIP6, SPOCK3, SPP1, SPR, SPRR2F, SPTBN4, SSC4D, SSX1, STK31, STMN1, STMN4, STOML3, SUCLG2, SULT1C3, SYAP1, SYN3, SYNGR4, SYNPO2L, SYT16, SYT2, TAFA2, TAFA4, TAGLN3, TAS2R31, TBXT, TCF3, TCIM, TCN1, TDRD12, TEKT3, TEKT4, TENM1, TET1, TFF3, TGM1, TIGD3, TKTL1, TLR10, TLX1, TMC5, TMEFF2, TMEM151B, TMEM235, TMEM45B, TMEM59L, TMPRSS15, TMPRSS4, TMSB15A, TP53TG3D, TP73, TPBGL, TPH1, TPSAB1, TRAIP, TRHDE, TRIM36, TRIM67, TRPC5, TSGA10IP, TSKS, TTK, TTR, TUBA3C, TUBA4B, TUBB2B, TULP1, TULP2, TXLNB, TYRO3, UGDH, UGT1A4, UGT2B10, UGT3A1, UGT3A2, ULK4, UMOD, UNC13C, UNC45B, UNC5D, UNC93A, UPF3A, UPK1A, UPK2, UPK3B, UQCRC2, USH1G, UTS2B, VAX1, VIL1, VSTM2B, VWC2L, WDCP, WDHD1, WDR62, WDR70, WDR88, WFIKKN2, WNT10B, WNT11, WNT2B, WNT5B, WNT7A, XCL1, XKR4, ZAN, ZBED5, ZBTB8B, ZC4H2, ZCCHC12, ZCCHC18, ZDHHC9, ZG16B, ZIC1, ZIC4, ZKSCAN2, ZKSCAN7, ZMYM1, ZNF124, ZNF208, ZNF221, ZNF23, ZNF248, ZNF287, ZNF345, ZNF420, ZNF569, ZNF570, ZNF571, ZNF573, ZNF585A, ZNF585B, ZNF599, ZNF607, ZNF711, ZNF728, ZNF730, ZNF780A, ZNF804B, ZNF821, ZNF829, ZNF850, ZNF875, ZNF892, ZNF99, ZPLD1

Column: supp_gr.231696.117_Supplemental_Data_1.xlsx-Data_1_4-Gene_name
Caption: Supplemental Material
Genes (381): A4GNT, ABCC8, ADAMDEC1, ADGRB1, ADH1B, ADTRP, AFG2A, AGO1, ALKAL2, ALMS1, ANGPTL7, APC2, APLP1, APOBEC3B, ARG2, ARX, ASCL5, ASH1L, ASPM, ATM, ATP1A2, ATP1A3, ATP2A3, ATR, AVPR1B, B3GALT2, B3GAT2, BARX2, BAZ2B, BCAN, BEGAIN, BIN2, BMP2K, BMP4, BMPR1B, BNC2, BRSK2, C2CD4A, CABCOCO1, CACNA1S, CACNB4, CADM2, CALCA, CALHM6, CALML3, CALY, CAMK2B, CAMK2N2, CAMKV, CCDC141, CCDC181, CCDC73, CCL19, CCNE2, CD36, CD52, CD55, CD79A, CD79B, CDH17, CDH18, CDHR5, CDK5RAP2, CEACAM5, CEP170, CEP192, CEP350, CES4A, CFAP47, CHRNA3, CITED1, CLDN14, CLEC18C, CLIC6, CLMB, CNDP1, CNR1, COL15A1, COL24A1, COL6A5, COMP, CORO6, CPA6, CRB1, CRHBP, CRLF1, CROCC2, CRTAC1, CST1, CTXN1, CUX2, CXCL1, CXCL13, CXCL2, CXCL3, CXCR3, CYP1A2, CYP24A1, CYP26B1, CYP2W1, CYP3A4, DBH, DCHS1, DES, DGKG, DHRS2, DKK1, DNAH14, DNAH7, DOK2, DPF1, DPY19L3, DPYSL5, EFNA2, EGR2, EGR3, ELF3, ELOVL2, EPCAM, EPHX3, ERBB3, ERC2, ERCC6L2, ERN2, ERVMER34-1, FAAP24, FABP1, FAM162B, FCRLA, FDCSP, FER, FER1L5, FGF19, FOXP3, FXYD2, GAP43, GFPT2, GJB7, GOLGB1, GPM6A, GTSF1, H2BC15, H4C16, HBE1, HCST, HEPACAM, HERC1, HMGA2, HMGCS2, HNF4A, HORMAD1, HOXC11, HSPA1B, HTRA3, IER3, IGDCC4, IGFALS, IGFBPL1, IGLON5, IGSF11, IL13RA2, IL2RG, INSL6, INTU, IQCH, ITGA2B, ITIH2, ITPR2, JUNB, KCNC1, KCNK2, KCNMB2, KIAA1210, KLHL11, KLHL8, KLK10, KLK4, KNDC1, KNG1, KRABD1, KRT13, KRT20, LCN2, LCN8, LGALS2, LGALS4, LGR5, LIX1, LRRC55, LRRTM2, LRRTM4, LTA, LTB, LTBP4, LYPD2, LYST, MACF1, MAFF, MAGEA8, MEP1A, MGA, MGAT5B, MIA, MLH3, MMP1, MMP7, MN1, MNX1, MPDZ, MRGPRF, MT1M, MUC2, MUC3A, MYBPC1, MYH7B, MYO7B, MYOM3, N4BP2, NACAD, NALCN, NAT2, NBAS, NCAM1, NDN, NEK10, NELL2, NGFR, NKG7, NKX2-1, NLRP1, NLRP2, NME5, NOTUM, NPAS3, NPIPA5, NPTXR, NR0B2, NR2F2, NRIP1, OLFM1, OSBPL6, OTOGL, PAGE2, PAGE2B, PAK3, PAX6, PCBP3, PCDHGB1, PCMTD1, PCNX1, PDE10A, PEDS1, PGC, PHACTR3, PKD1L1, PLA2G2A, PLA2G2D, PLB1, PLCH2, PNLDC1, PNMA5, POMK, POTEF, PPM1E, PROX1, PRRT4, PTH1R, PTPRZ1, RAB3C, RAC2, RALGAPA1, RARRES1, RASL11B, RD3, RECQL, REV1, RFLNA, RIF1, RNF157, RORA, RPL3L, RSPO3, S100A16, S1PR4, SACS, SAGE1, SCGB1A1, SCGB1D1, SCML1, SCN3A, SCUBE3, SELENOV, SERPINA3, SETX, SEZ6, SEZ6L, SFRP4, SHOC1, SIGLEC6, SIM2, SLC13A5, SLC16A11, SLC16A9, SLC19A2, SLC30A3, SLC30A8, SLC7A4, SLC9A3, SLX4IP, SMYD3, SNAP91, SORCS1, SOX3, SPINK1, SPSB4, SRGAP2B, SST, SSTR2, STAG1, STK31, SYNE2, SYT16, SYT8, TAFA5, TAT, TBX1, TCEAL7, TDRD12, TF, TMC5, TMEM100, TMEM150B, TMEM151A, TMEM59L, TMEM67, TMOD2, TMPRSS4, TMT1B, TNF, TNFRSF1A, TNFSF10, TOX, TP53BP1, TPH1, TPR, TRABD2B, TRIM31, TSPAN11, TUBA3C, UGT2B17, UPK3B, USP34, USP37, VNN1, VPS13B, VSIG10L, VWC2, WNT2B, ZAP70, ZBED6, ZBTB10, ZC3H12A, ZFP36, ZFPM2, ZNF236, ZNF264, ZNF292, ZNF407, ZNF451, ZNF486, ZNF507, ZNF540, ZNF546, ZNF570, ZNF573, ZNF675, ZNF716, ZNF780B, ZNF782, ZNF805, ZNF91

Column: supp_gr.231696.117_Supplemental_Data_1.xlsx-Data_1_4-Ensembl_ID
Caption: Supplemental Material
Genes (383): A4GNT, ABCC8, ADAMDEC1, ADGRB1, ADH1B, ADTRP, AFG2A, AGO1, ALKAL2, ALMS1, ANGPTL7, APC2, APLP1, APOBEC3B, ARG2, ARX, ASCL5, ASH1L, ASPM, ATM, ATP1A2, ATP1A3, ATP2A3, ATR, AVPR1B, B3GALT2, B3GAT2, BARX2, BAZ2B, BCAN, BEGAIN, BIN2, BMP2K, BMP4, BMPR1B, BNC2, BRSK2, C2CD4A, CABCOCO1, CACNA1S, CACNB4, CADM2, CALCA, CALHM6, CALML3, CALY, CAMK2B, CAMK2N2, CAMKV, CCDC141, CCDC181, CCDC73, CCL19, CCNE2, CD36, CD52, CD55, CD79A, CD79B, CDH17, CDH18, CDHR5, CDK5RAP2, CEACAM5, CEP170, CEP192, CEP350, CES4A, CFAP47, CHRNA3, CITED1, CLDN14, CLEC18C, CLIC6, CLMB, CNDP1, CNR1, COL15A1, COL24A1, COL6A5, COMP, CORO6, CPA6, CRB1, CRHBP, CRLF1, CROCC2, CRTAC1, CST1, CTXN1, CUX2, CXCL1, CXCL13, CXCL2, CXCL3, CXCR3, CYP1A2, CYP24A1, CYP26B1, CYP2W1, CYP3A4, DBH, DCHS1, DES, DGKG, DHRS2, DKK1, DNAH14, DNAH7, DOK2, DPF1, DPY19L3, DPYSL5, EFNA2, EGR2, EGR3, ELF3, ELOVL2, EPCAM, EPHX3, ERBB3, ERC2, ERCC6L2, ERN2, ERVMER34-1, FAAP24, FABP1, FAM162B, FCRLA, FDCSP, FER, FER1L5, FGF19, FOXP3, FXYD2, GAP43, GFPT2, GJB7, GOLGB1, GPM6A, GTSF1, H2BC15, H4C16, HBE1, HCST, HEPACAM, HERC1, HMGA2, HMGCS2, HNF4A, HORMAD1, HOXC11, HSPA1B, HTRA3, IER3, IGDCC4, IGFALS, IGFBPL1, IGLON5, IGSF11, IL13RA2, IL2RG, INSL6, INTU, IQCH, ITGA2B, ITIH2, ITPR2, JUNB, KCNC1, KCNK2, KCNMB2, KIAA1210, KLHL11, KLHL8, KLK10, KLK4, KNDC1, KNG1, KRABD1, KRT13, KRT20, LCN2, LCN8, LGALS2, LGALS4, LGR5, LIX1, LRRC55, LRRTM2, LRRTM4, LTA, LTB, LTBP4, LYPD2, LYST, MACF1, MAFF, MAGEA8, MEP1A, MGA, MGAT5B, MIA, MLH3, MMP1, MMP7, MN1, MNX1, MPDZ, MRGPRF, MT1M, MUC2, MUC3A, MYBPC1, MYH7B, MYO7B, MYOM3, N4BP2, NACAD, NALCN, NAT2, NBAS, NCAM1, NDN, NEK10, NELL2, NGFR, NKG7, NKX2-1, NLRP1, NLRP2, NME5, NOTUM, NPAS3, NPIPA5, NPTXR, NR0B2, NR2F2, NRIP1, OLFM1, OR51B5, OSBPL6, OTOGL, PAGE2, PAGE2B, PAK3, PAX6, PCBP3, PCDHGB1, PCMTD1, PCNX1, PDE10A, PEDS1, PGC, PHACTR3, PKD1L1, PLA2G2A, PLA2G2D, PLB1, PLCH2, PNLDC1, PNMA5, POMK, POTEF, PPM1E, PROX1, PRRT4, PTH1R, PTPRZ1, RAB3C, RAC2, RALGAPA1, RARRES1, RASL11B, RD3, RECQL, REV1, RIF1, RNF157, RORA, RPL3L, RSPO3, S100A16, S1PR4, SACS, SAGE1, SCGB1A1, SCGB1D1, SCML1, SCN3A, SCUBE3, SELENOV, SEPTIN14, SERPINA3, SETX, SEZ6, SEZ6L, SFRP4, SHOC1, SIGLEC6, SIM2, SLC13A5, SLC16A11, SLC16A9, SLC19A2, SLC30A3, SLC30A8, SLC7A4, SLC9A3, SLX4IP, SMYD3, SNAP91, SORCS1, SOX3, SPINK1, SPSB4, SRGAP2B, SST, SSTR2, STAG1, STK31, SYNE2, SYT16, SYT8, TAFA5, TAT, TBX1, TCEAL7, TDRD12, TF, TMC5, TMEM100, TMEM150B, TMEM151A, TMEM59L, TMEM67, TMOD2, TMPRSS4, TMT1B, TNF, TNFRSF1A, TNFSF10, TOX, TP53BP1, TPH1, TPR, TRABD2B, TRIM31, TSPAN11, TUBA3C, UGT2B17, UPK3B, USP34, USP37, VNN1, VPS13B, VSIG10L, VWC2, WNT2B, ZAP70, ZBED6, ZBTB10, ZC3H12A, ZFP36, ZFPM2, ZNF236, ZNF264, ZNF292, ZNF407, ZNF451, ZNF486, ZNF507, ZNF540, ZNF546, ZNF570, ZNF573, ZNF675, ZNF716, ZNF780B, ZNF782, ZNF805, ZNF892, ZNF91
